Source: Rummagene, which extracts columns of genes from supplementary tables. Genes are given as human symbols even where the study used another organism, and not in the table's order.

Genes (5): FABP1, CYP1A2, GLUL, CYP2E1, CYP3A4
Column: bbaf422.nxml-Table_2-HisToGene; bbaf422.nxml-Table_2-Unnamed_4

Genes (5): CYP3A4, CYP1A2, GLUL, SLCO1B3, CYP2E1
Column: bbaf422.nxml-Table_2-BLEEP

Genes (5): GLUL, CYP3A4, CYP1A2, CYP2E1, ORM1
Column: bbaf422.nxml-Table_2-Unnamed_6

Genes (14): SAT1, TMEM14B, TMEM123, CLDN4, GNAS, FN1, SLC35A2, GATC, FASN, HLA-DRA, UFD1, C3, LUC7L3, ITGB6
Column: bbaf422.nxml-Table_5-Gene

Genes (13): EZH2, TMEM123, HLA-DRA, CLDN4, JCHAIN, CPNE1, FN1, TMEM14B, CPSF1, GNAS, LIMCH1, SCD, FDPS
Column: bbaf422.nxml-Table_5-Gene_1

Genes (22): CX3CL1, UFD1, PLVAP, CD14, ITGB6, C3, IFI27, BTG1, FN1, MUCL1, S100A9, NDUFB9, FLNA, GNAS, SCD, FAM117A, JAK3, LUC7L3, TMEM14B, RHOB, FASN, NDRG1
Column: bbaf422.nxml-Table_5-Gene_2

Genes (24): SRSF5, SDHB, SAT1, MYL9, BTG1, STMN1, CLDN4, DMAP1, GBP3, HCST, ZDHHC12, ITGB6, SCD, C3, HLA-DRA, CXCL10, DNAJB2, FDPS, FASN, GNAS, TMEM86A, CCT4, CGGBP1, MYL12B
Column: bbaf422.nxml-Table_5-Gene_3

Genes (24): ANKLE2, PPP1R37, ZNF217, AKR1A1, CLDN4, IFI27, FN1, ZFP36, TXNDC17, PHF11, ITGB6, GATA3, MIF, SRSF1, CPNE1, COL4A1, PLXND1, GNAS, MUCL1, TMEM123, MGP, MRPL51, PLP2, PXDN
Column: bbaf422.nxml-Table_5-Gene_4

Genes (12): LUC7L3, SCD, COMP, ZFP36, ITGB6, JCHAIN, FN1, HLA-DRB1, TMEM123, GNAS, FASN, S100A9
Column: danet_supplementary_material_bbaf422.pdf-1-Gene

Genes (16): GATA3, FASN, PLXND1, ATP6AP1, COL4A1, TMEM14B, KDM4B, HLA-DRA, GNAS, TIMP1, GBP3, FLNA, MRPL21, ITGB6, TMEM123, SCD
Column: danet_supplementary_material_bbaf422.pdf-1-Gene_1

Genes (20): C3, FDPS, GATC, FN1, APOC1, SCD, CLDN4, HLA-DRA, BAD, STMN1, HLA-DPB1, ITGB6, GNAS, FASN, LUC7L3, TNC, ZNF217, MATCAP1, MORC2, BTG1
Column: danet_supplementary_material_bbaf422.pdf-1-Gene_2

Genes (26): MYL12B, FAM117A, CX3CL1, TXNDC17, FBLN2, NDUFB9, ZNF217, LTB4R, LIMCH1, TPM2, A2M, CALML5, ZNF362, ITGB6, FN1, ZFP36, IFI27, GNAS, TMBIM6, MUCL1, UBAP2L, SRSF1, KPNB1, TMEM123, DNAJB2, KDM4B
Column: danet_supplementary_material_bbaf422.pdf-1-Gene_3

Genes (25): DNAJC7, FASN, MUCL1, ITGB6, UFD1, MAGEF1, KPNB1, TMEM123, TMEM14B, HLA-B, VIM, SCD, ABHD4, FAM117A, KMT2E, GAS6, LNPK, DMAP1, SAT1, RHOB, NDUFB2, NDRG1, GATA3, GNAS, UBE2W
Column: danet_supplementary_material_bbaf422.pdf-1-Gene_4

Genes (12): FASN, CD74, KRT8, AGR2, MORC2, ATP6AP1, GNAS, FN1, WDR73, SCD, LUC7L3, TMEM123
Column: danet_supplementary_material_bbaf422.pdf-2-Gene

Genes (16): S100A9, ZFP36, ITGB6, EMC3, VIM, GBP3, SCD, CNN2, FASN, UFD1, STMN1, CLDN4, HLA-DRA, SRGN, ITGA5, GNAS
Column: danet_supplementary_material_bbaf422.pdf-2-Gene_1

Genes (22): TMEM14B, CX3CL1, ITGB6, ZFR, LUM, ACAA1, NDUFA12, AGAP2, RHOB, NDUFB9, STMN1, SCD, DCAF6, PPIH, HLA-DRA, CLDN4, CXCL10, FASN, JAK3, TMEM160, DNAJB2, GNAS
Column: danet_supplementary_material_bbaf422.pdf-2-Gene_2

Genes (24): UBAP2L, GATA3, GNAS, XIAP, FN1, STT3A, SRSF1, NDRG1, MAGEF1, MYL12B, RAP1B, DMAP1, FAM117A, IFI27, FASN, COL3A1, NDUFA1, HLA-DRA, NDUFB2, ITGB6, FAM193B, TMEM123, KDM4B, LNPK
Column: danet_supplementary_material_bbaf422.pdf-2-Gene_3

Genes (25): FAIM2, NDRG1, INTS8, TMEM123, MRPL51, C3, PTPRC, COL4A1, TMX1, TXNDC17, MAP3K14, FAM117A, FARP1, AKR1A1, ELN, CTIF, ITGB6, PRPF6, GNAS, FAM193B, HNRNPUL2, STMN1, NDUFB3, FN1, MUCL1
Column: danet_supplementary_material_bbaf422.pdf-2-Gene_4

Paper: PMC12365980
